Paper: PMC4394960
Source: Rummagene, which extracts columns of genes from supplementary tables. Genes are given as human symbols even where the study used another organism, and not in the table's order.

Column: mmr-11-06-4032.nxml--Gene_symbol
Caption: genes, of which the 10 most predominant upregulated and downregulated genes are listed in **Table I**  Identification of differentially expressed genes associated with familial combined hyperlipidemia with P<0.05SSX4B///SSX4TAS2R10FBXO2ASMTBMP7PCSK1PSD3GTF2H3BTNL8VIL1RBM12BTFF1KANSL1LSOX11UMPSRAP1GAPC2orf83SDC4MAST2AFF2
Genes (18): RBM12B, PCSK1, AFF2, KANSL1L, ASMT, UMPS, FBXO2, TFF1, RAP1GAP, SDC4, GTF2H3, BTNL8, MAST2, SOX11, TAS2R10, PSD3, VIL1, BMP7
